Paper: PMC8546303
Source: Rummagene, which extracts columns of genes from supplementary tables. Genes are given as human symbols even where the study used another organism, and not in the table's order.

Column: fncir-15-746582.nxml--Receptor_Gene
Genes (5): DRD1, DRD2, DRD3, DRD4, DRD5
